Paper: PMC8120186
Gene lists read by software from the paper's tables and supplementary files (Rummagene). Names were converted to human gene symbols, whatever the organism studied; row order is not kept.

Column: jcav12p3468.nxml--Gene
Caption: Venn diagram analysis was performed to evaluate the common DEGs shared by A5**4**  Differential expressed genes (DEGs) conserved in all three groupsSESN2CATSPERBLOC105372955CPNEFLIFNETSPAN7
Genes (6): PTGS2 ALDH1A1 CYP24A1 EDN1 GAPDH BIRC5

Column: jcav12p3468.nxml--Gene_symbol
Caption: Venn diagram analysis was performed to evaluate the common DEGs shared by A5**4**  Differential expressed genes (DEGs) conserved in all three groupsSESN2CATSPERBLOC105372955CPNEFLIFNETSPAN7
Genes (5): NANOG KLF4 GAPDH POU5F1 SOX2

Column: jcav12p3468.nxml--Gene_Symbol
Caption: Venn diagram analysis was performed to evaluate the common DEGs shared by A5**4**  Differential expressed genes (DEGs) conserved in all three groupsSESN2CATSPERBLOC105372955CPNEFLIFNETSPAN7
Genes (6): TSPAN7 CATSPERB SESN2 NEFL IFNE CP
